Gene lists read by software from the paper's tables and supplementary files (Rummagene). Names were converted to human gene symbols, whatever the organism studied; row order is not kept.

Genes (1400): AAAS, AARS1, AATF, ABCA5, ABCD4, ABI2, ABT1, ABTB1, ACAP2, ACIN1, ACP1, ACP2, ACSS1, ACTB, ACTN4, ACTR1A, ACTR2, ACTR3, ACVR1, ACVR1B, ADAMTS1, ADCY3, ADCY6, ADIPOR2, ADISSP, ADPGK, AFDN, AGFG1, AGFG2, AGGF1, AHNAK, AIRIM, AKAP1, AKAP10, AKAP11, AKNA, AMFR, AMPD2, AMZ2, ANAPC2, ANKFY1, ANKLE2, ANKMY2, ANKRD17, ANKRD23, ANKRD52, ANKRD54, ANKRD6, ANKS1A, ANKZF1, ANO10, ANP32E, ANXA11, ANXA3, AP1G1, AP2B1, AP2M1, AP3D1, APBA3, APEX1, APH1A, APMAP, APOLD1, ARAP1, ARFGAP1, ARFGAP2, ARFIP2, ARGLU1, ARHGAP32, ARHGEF10, ARHGEF10L, ARHGEF11, ARHGEF25, ARHGEF3, ARHGEF40, ARL2, ARLN, ARPC5, ARRB2, ASB8, ASPSCR1, ASXL1, ATF1, ATF7, ATF7IP, ATG101, ATG9A, ATOSA, ATP11B, ATP1A1, ATP2B4, ATP5MJ, ATP5PO, ATP6V1C1, ATP8B1, ATRAID, ATXN1L, ATXN7L3, AUP1, AXIN1, AZGP1, AZIN1, B4GALT3, B4GALT7, BAG3, BAHD1, BAIAP2, BAIAP2L1, BARX2, BAZ1A, BAZ1B, BAZ2B, BCAR1, BCAS2, BCKDK, BCL2L12, BCL2L13, BCL2L2, BDP1, BHLHE40, BLMH, BMF, BMP1, BMS1, BNIP3, BNIP3L, BRAT1, BRD1, BRMS1, BRWD1, BSDC1, BSG, BTBD2, BTN2A1, C11orf58, C18orf21, C19orf53, C1R, C1S, C1orf116, C1orf52, C22orf39, CAB39, CACNB3, CACTIN, CACYBP, CADPS2, CALCOCO1, CALM3, CALU, CAMKK2, CAND1, CANX, CAPN1, CAPN10, CAPS, CARMIL1, CASKIN2, CAVIN1, CBLB, CBR4, CBX1, CC2D1A, CCAR2, CCDC159, CCDC6, CCDC71, CCDC9, CCDC97, CCL28, CCNT2, CCPG1, CCT6A, CD163, CD276, CD2AP, CD2BP2, CD83, CD93, CDAN1, CDC123, CDC42EP1, CDC50B, CDH3, CDK13, CDK2AP1, CDK9, CDR2L, CDYL, CEBPB, CEBPG, CELF1, CEP120, CEP164, CEP68, CERK, CFAP68, CFDP1, CGN, CHD2, CHD4, CHD9, CHERP, CHFR, CHID1, CHKA, CHMP1B, CHMP2B, CHMP6, CHP1, CHPF, CHPF2, CIITA, CINP, CIRBP, CIZ1, CLASP1, CLCC1, CLIC4, CLIP1, CLN6, CLOCK, CLSTN1, CLUH, CMC2, CMPK1, CMTM6, CMYA5, CNOT1, CNOT3, CNOT7, CNP, CNPPD1, CNTROB, COBL, COG1, COL1A2, COL3A1, COL6A3, COL7A1, COLGALT1, COMMD10, COPE, COQ4, COQ7, COQ8A, CPEB4, CPOX, CPPED1, CPSF4, CREB3L1, CREBL2, CRIM1, CRKL, CROCC, CRTAP, CRTC2, CRY2, CRYBG3, CSDE1, CSF1, CSNK2A1, CSNK2A2, CTBP1, CTC1, CTDNEP1, CTDP1, CTDSP1, CTNNA1, CTNND1, CUEDC2, CUL2, CUX1, CWC27, CXCL12, CXCR5, CYB561, CYTH1, DAD1, DAG1, DAZAP2, DBN1, DCBLD2, DDAH1, DDOST, DDX17, DDX19A, DDX42, DDX47, DDX49, DDX56, DEK, DENND6A, DGCR2, DGCR8, DGKA, DGKD, DHDDS, DHRS3, DHX15, DHX37, DIABLO, DICER1, DIMT1, DLAT, DLG1, DLG4, DLGAP4, DMAC2, DMPK, DNAAF9, DNAJA3, DNAJA4, DNAJB11, DNAJB9, DNAJC11, DNAJC30, DNAJC5, DNASE2, DOCK1, DOHH, DPAGT1, DPH7, DPP8, DRG2, DSP, DTX3L, DUSP12, DUSP16, DUSP3, DUSP6, DVL2, DYNC1H1, DYNC1LI2, DYNC2LI1, DYRK1A, E4F1, EBF4, EBNA1BP2, ECH1, EEF1A1, EEF1D, EFCAB14, EFEMP2, EFL1, EFNA5, EFNB2, EFR3A, EGFL7, EGLN2, EHD1, EHMT1, EIF3G, EIF4A1, EIF4EBP2, EIF4G1, EIF5A, EIF5B, ELF1, ELK3, ELMO3, ELOA, ELP1, ELP2, EME2, EML4, ENTPD4, ENTPD5, EOGT, EP400, EPB41L1, EPB41L4A, EPS8L1, ERAL1, ERBB2, ERBB3, ERLEC1, ERMP1, ERN1, ERRFI1, ESF1, ESS2, ESYT2, ETS2, EVPL, EXOC1, F11R, FAF2, FAM111A, FAM120A, FAM13A, FAM168A, FAM174A, FAM53C, FAM91A1, FANCA, FANCL, FBLN1, FBN1, FBRSL1, FBXL5, FBXO21, FBXO3, FBXO34, FBXO44, FBXO7, FCHO2, FDFT1, FECH, FKBP15, FLII, FLOT2, FNBP4, FOSL2, FOXJ3, FOXP4, FOXRED1, FRG1, FSTL3, FUS, G3BP1, GALNT4, GANAB, GAREM1, GARS1, GART, GAS2L1, GAS6, GBE1, GDI2, GET4, GGA2, GID8, GIMAP7, GIT1, GLB1, GLCCI1, GLCE, GLG1, GMPPA, GMPR, GNAI3, GNG7, GNL3, GNS, GOLGA1, GOLGA2, GOLGA7, GOLGB1, GOLPH3L, GOPC, GOSR1, GPBP1L1, GPD2, GPN1, GPN2, GPR107, GPR157, GRHL2, GRN, GSE1, GTF2A2, GTF2F2, GTF3C2, GTPBP4, GYS1, H2AZ2, HACD3, HAPLN3, HBS1L, HDAC10, HECA, HECTD1, HELZ, HELZ2, HERC1, HERPUD1, HEXB, HGS, HIBADH, HID1, HIF1AN, HINT1, HINT3, HIPK2, HIPK3, HIVEP2, HK1, HK2, HMG20A, HMG20B, HMGB1, HMGN4, HMGXB3, HNRNPA3, HNRNPD, HNRNPDL, HNRNPF, HNRNPH1, HNRNPH3, HNRNPK, HNRNPUL1, HPCAL1, HPS4, HS1BP3, HSBP1, HSP90AA1, HSPA9, HTT, HYAL2, HYOU1, IARS1, ID3, IGFBP7, IL10RB, IL33, IL34, ILK, ILRUN, IMMT, IMP4, IMPACT, INPP5E, INPP5K, INPPL1, INTS3, IP6K1, IPO8, IQCE, IQSEC1, IRF1, IRF2BP1, IRF2BP2, IRF6, IRS2, IRX2, IST1, ITGA3, ITGB1, ITGB4, ITPK1, ITPKB, ITPRIP, JAG2, JAGN1, JDP2, JMJD4, JOSD1, JUND, KAT14, KAT2B, KATNB1, KCNK5, KCTD11, KCTD12, KCTD14, KCTD2, KCTD20, KDELR3, KDF1, KDM3B, KDM4B, KDM6B, KEAP1, KHSRP, KIAA0930, KIAA1191, KIAA1217, KIAA2013, KIDINS220, KLC1, KLF16, KLHL21, KMT2B, KMT2D, LAD1, LAPTM4A, LARGE2, LATS1, LEMD2, LENG8, LEPROT, LIMA1, LIMK2, LIN7C, LMBRD1, LMNA, LMNB2, LNPEP, LNX2, LONP2, LOXL1, LPCAT1, LPGAT1, LPIN2, LPP, LRIG1, LRP1, LRP10, LRPPRC, LRRC14, LRRC32, LRRC47, LRRC8A, LRRFIP1, LUC7L2, LURAP1L, MAD2L1BP, MADD, MAF, MAFK, MAGEF1, MAK16, MAML1, MAML2, MAN1A2, MAN2A2, MAP2K2, MAP2K7, MAP3K11, MAP3K14, MAP3K2, MAP3K20, MAP3K4, MAP4K4, MAP7D1, MAPK1, MAPK8IP3, MAPKAPK2, MAPKBP1, MAPRE3, MATN2, MAX, MBD1, MBD2, MBD3, MBNL1, MCCC2, MCEE, MCL1, MCM7, MCMBP, MCUB, MCUR1, MDH2, MEAF6, MED13L, MED22, MED29, MEF2A, MEN1, METTL14, MFHAS1, MGAT1, MGAT5, MGME1, MIB2, MIDEAS, MIMS2, MIOS, MIS12, MKLN1, MKNK1, MKNK2, MKRN1, MLEC, MLF2, MLXIP, MMP14, MOAP1, MON2, MPDU1, MPV17L2, MPZL1, MRPL20, MRPL22, MRPL4, MRPL42, MRPL52, MRPS2, MRPS22, MRPS25, MRPS26, MRPS34, MRTO4, MSI2, MSRB3, MTA1, MTA2, MTCH1, MTHFSD, MTIF2, MTIF3, MTOR, MTX3, MUC15, MXD4, MXI1, MYD88, MYH9, MYLIP, MYLK, MYO9B, MZF1, N4BP1, N4BP2L2, NAA40, NACA, NAGA, NAP1L4, NAPA, NARS1, NAT9, NBEAL2, NCKAP1, NCOA1, NCOR2, NDFIP1, NDRG2, NDST2, NDUFA8, NDUFB7, NDUFS2, NDUFS4, NDUFS7, NEB, NEBL, NEK7, NELFB, NEURL4, NF1, NFAT5, NFATC2IP, NFE2L1, NFIA, NFIB, NFIX, NFKBIA, NGDN, NHERF1, NHSL3, NID1, NIPSNAP2, NISCH, NKTR, NMI, NOP9, NOTCH3, NRF1, NSF, NSFL1C, NSMAF, NTN1, NUBP2, NUCKS1, NUCLEOLIN, NUDT19, NUDT21, NUMB, NUP153, NUP50, NUP58, NUP62, NUP93, NUP98, NXF1, OAZ1, ODR4, OGFR, OGFRL1, OLFM1, OPTN, OSMR, OVOL2, OXR1, OXSR1, PABPC4, PAICS, PAIP2B, PALLD, PANK3, PANK4, PARD3, PARP2, PARP9, PARVA, PBRM1, PBX1, PBXIP1, PCDH1, PCGF5, PCMT1, PCYOX1, PDCD11, PDCD6, PDCD6IP, PDE4A, PDGFRB, PDIA3, PDIA6, PEAK1, PELP1, PEMT, PER2, PFKM, PGAM5, PGD, PGM1, PHC3, PHF10, PHF13, PHF2, PHLDA3, PHRF1, PI4KA, PID1, PIGC, PIGT, PIK3IP1, PIK3R1, PIK3R2, PIM1, PIP4K2B, PISD, PITHD1, PITPNA, PKD1, PKN1, PKN2, PKP4, PLA2G12A, PLAUR, PLBD1, PLCG1, PLEKHA2, PLEKHA4, PLEKHM2, PLIN3, PLPP3, PLXDC2, PLXNA1, PLXNB1, PML, PMM2, PMP22, PMPCA, PMVK, PNISR, PNN, PNO1, PNPLA2, PNRC2, POFUT2, POGLUT3, POLDIP2, POLDIP3, POLE, POLR1E, POLR1G, POLR2B, POLR3D, POLR3E, POMGNT2, POMT1, POU6F1, PPL, PPM1A, PPP1R2, PPP1R26, PPP1R37, PPP2R5A, PPP6R1, PPP6R3, PRCP, PRDM4, PRDX3, PRELID3B, PREP, PREPL, PRICKLE1, PRICKLE2, PRMT2IP, PRP4K, PRPF19, PRPF40A, PRRG2, PRRG4, PRRX1, PSEN1, PSEN2, PSIP1, PSMA3, PSMB1, PSMB4, PSMB6, PSMC5, PSMD2, PSMD3, PSMD4, PSMD9, PSME4, PSMF1, PSMG2, PTBP1, PTOV1, PTPN23, PTPRA, PTPRF, PTPRM, PTPRS, PTPRU, PUM1, PURB, PXMP4, PXN, QARS1, QRICH1, R3HCC1, R3HCC1L, RAB11A, RAB11FIP3, RAB1B, RAB2A, RAB2B, RAB3IL1, RAB40C, RAB4A, RABL6, RAC2, RAF1, RAI1, RALB, RALGDS, RAMP2, RARG, RARS1, RARS2, RASSF5, RAVER1, RBAK, RBFA, RBM23, RBM26, RBM33, RBM5, RC3H2, RCC1, RCOR1, RDH11, REEP5, REEP6, RETREG3, REXO1, RFC1, RFXANK, RGP1, RGS1, RHOA, RHOT2, RIC1, RIOK2, RIOK3, RMC1, RMDN1, RMND5A, RNASEH2C, RND3, RNF114, RNF115, RNF126, RNF141, RNF152, RNF26, RNF43, RNF6, ROCK2, RORC, RPL12, RPL15, RPL9, RPN1, RPN2, RPS12, RPS21, RPS6KA1, RPS6KB1, RRAS, RREB1, RRM1, RRP1, RSRC2, RTCB, RTF1, RTF2, RUFY3, RUNX1, SACK1H, SARAF, SARM1, SART1, SBNO2, SC5D, SCAF1, SCAF11, SCAF4, SCAMP1, SCAMP2, SCAMP3, SCARB2, SCFD1, SCMH1, SCYL2, SCYL3, SEC22C, SEC31A, SEC61A1, SEL1L, SELENON, SELENOT, SEMA3C, SENP2, SEPTIN4, SERGEF, SERP1, SERPING1, SERTAD1, SERTAD3, SETX, SF3A1, SF3A3, SF3B1, SFXN3, SGSM2, SGTA, SH3GL1, SH3GLB1, SHKBP1, SIGIRR, SIK2, SIK3, SIRT3, SKI, SKIL, SLC12A6, SLC12A9, SLC15A4, SLC17A5, SLC25A29, SLC25A32, SLC25A36, SLC25A44, SLC27A1, SLC2A4RG, SLC31A2, SLC35A4, SLC35B2, SLC35E1, SLC35H1, SLC38A1, SLC39A1, SLC39A13, SLC39A14, SLC39A3, SLC39A8, SLC3A1, SLC40A1, SLC43A3, SLC44A2, SLC4A2, SLC61A1, SMARCA4, SMARCA5, SMC5, SMIM14, SMNDC1, SMTN, SMU1, SMURF1, SNAP23, SNAPC4, SND1, SNN, SNRNP70, SNRPA, SNRPA1, SNUPN, SNX1, SNX33, SNX6, SNX9, SOAT1, SORBS3, SORL1, SOS2, SOX10, SOX13, SOX9, SP110, SPATA13, SPATS2L, SPCS3, SPECC1L, SPEG, SPEN, SPICE1, SPINT1, SPPL2B, SPPL3, SPRED2, SPSB1, SPTAN1, SPTBN1, SQOR, SREBF2, SRGN, SRP14, SRP54, SRP68, SRPRA, SRRM2, SRRT, SRSF10, SRSF3, SRSF4, SRSF5, SRSF6, SRSF9, SS18, SS18L2, SSBP2, SSBP3, SSNA1, SSU72, STAC2, STAG1, STARD3, STAT3, STAT5A, STIM1, STING1, STK36, STRADA, STT3A, STX16, STX6, STX7, STXBP3, SUGP2, SUN1, SUN2, SUPT16H, SUPT20H, SUPT6H, SURF4, SVIL, SWAP70, SYNE1, SYNJ2BP, SYNPO2, SZRD1, SZT2, TACC1, TADA2B, TADA3, TAF10, TAF11, TARBP1, TBC1D10A, TBC1D10B, TBC1D15, TBC1D23, TBC1D5, TBC1D9, TBL1XR1, TBL3, TCF25, TCHP, TCIRG1, TCTA, TEAD1, TECPR1, TENT4A, TEX10, TEX264, TFAP2A, TFEB, TFG, TGFB1, THAP4, THBD, THEMIS2, THRA, TIA1, TJP1, TJP2, TLE2, TLE3, TLN1, TMED10, TMED4, TMED5, TMED9, TMEM106B, TMEM109, TMEM125, TMEM150C, TMEM185B, TMEM186, TMEM214, TMEM222, TMEM242, TMEM259, TMEM273, TMEM63B, TMEM79, TMEM94, TMUB2, TMX1, TNFRSF14, TNFRSF19, TNFRSF1B, TNFSF12, TNIP1, TNIP2, TNKS2, TNPO3, TNRC18, TOM1, TOM1L2, TOMM22, TOMM40, TOP2B, TOR1AIP1, TOX4, TP53BP1, TPCN1, TPM2, TPM3, TPP2, TPST2, TPT1, TRAF3IP2, TRAF4, TRAK2, TRAPPC8, TREH, TRIB1, TRIM14, TRIM25, TRIM3, TRIM33, TRIM44, TRIM56, TRIP12, TRPM7, TRRAP, TSC2, TSEN54, TSLIG3A, TSPAN17, TSPYL4, TSR1, TSSC4, TTC17, TTC4, TTC7A, TUBGCP6, TUT7, TXNDC11, TXNDC15, TXNIP, TXNRD1, TYK2, U2AF2, U2SURP, UACA, UBA6, UBA7, UBAP2, UBE2G2, UBE2I, UBE2J1, UBE2Z, UBE3C, UBR5, UBR7, UBTF, UBXN11, UBXN7, UCKL1, UFL1, UGP2, UHMK1, ULK1, UNC119B, UNC45A, UNK, UPP1, USF2, USP1, USP10, USP16, USP19, USP28, USP48, USP5, USP8, UTP6, UTRN, VANGL2, VAPA, VAPB, VAV2, VCAN, VCF1, VCL, VCP, VKORC1, VLDLR, VOPP1, VPS11, VPS13C, VPS26B, VPS33B, VPS35L, VPS36, VPS41, VTI1B, VWA1, WASHC4, WDFY1, WDR1, WDR33, WDR43, WDR48, WDR59, WDR73, WDR91, WIPI2, WLS, WNK1, WWP2, XRCC6, XYLT2, YAP1, YES1, YME1L1, YPEL2, YWHAB, YWHAG, ZBED3, ZBTB17, ZBTB20, ZBTB40, ZBTB44, ZBTB47, ZBTB7B, ZBTB7C, ZC3H11A, ZC3H13, ZC3H4, ZC3H7A, ZC3H7B, ZDHHC18, ZDHHC21, ZDHHC5, ZDHHC6, ZER1, ZFAND1, ZFP62, ZFP90, ZFP91, ZFYVE27, ZMIZ1, ZNF106, ZNF146, ZNF224, ZNF24, ZNF280D, ZNF316, ZNF317, ZNF326, ZNF335, ZNF358, ZNF397, ZNF414, ZNF512B, ZNF581, ZNF598, ZNF664, ZNF687, ZNF740, ZNF750, ZNF768, ZNF839, ZNF875, ZNFX1, ZRANB2, ZSWIM4, ZSWIM8
Column: 41467_2020_20087_MOESM11_ESM.xlsx-Supplementary_Data_8B-MohammadiVg_SLVRYG
Caption: S-LDSC. We determined that the non-coding annotations retained the bulk of the overall signals (**8**)  Supplementary Dataset 8

Genes (1401): AAAS, AAGAB, AAK1, AARS1, AARS2, AATF, ABCB1, ABHD2, ABL1, ABLIM1, ABR, ACAA1, ACBD4, ACBD5, ACIN1, ACP1, ACTB, ACTG2, ACTL6A, ACTN1, ACTN4, ACTR1A, ACTR3, ADAR, ADCK5, ADD1, ADRM1, AFDN, AFG3L2, AGAP1, AHNAK, AHSA1, AIMP2, AK2, AKAP11, AKAP8, AKIRIN2, AKNA, AKR1A1, AKT3, ALAS1, ALDH1A1, ALDOB, ALPK1, AMD1, AMPD2, ANGPTL2, ANKH, ANKRD13A, ANKRD17, ANKRD40, ANKRD52, AOPEP, AP1B1, AP1M1, AP2B1, AP2M1, AP2S1, AP3D1, APEH, APEX1, APPL2, ARAP3, ARF3, ARFGAP2, ARGLU1, ARHGAP25, ARHGAP32, ARHGAP35, ARHGAP5, ARHGDIB, ARHGEF10L, ARHGEF17, ARHGEF18, ARL6IP1, ARL6IP4, ARL6IP5, ARLN, ARPP19, ASAP1, ASCC3, ASXL1, ATF1, ATF7, ATG101, ATG13, ATG16L1, ATG2A, ATG7, ATM, ATOH1, ATOSA, ATP13A3, ATP2A2, ATP5F1C, ATP5MC3, ATP6V0B, ATP8B2, AUP1, B2M, B3GAT2, B4GALT1, BACH1, BAD, BAG3, BAIAP2L1, BAIAP2L2, BANK1, BAZ1A, BBS1, BBS4, BBX, BCAM, BCAS2, BCKDHA, BCL10, BCL2L15, BCL2L2, BCL6, BDKRB2, BFAR, BID, BIRC6, BNIP2, BPNT2, BRD3, BRD8, BRF1, BRMS1, BRPF3, BSDC1, BTBD10, BTN2A1, BUD13, C11orf58, C14orf119, C1R, C1S, C1orf52, C22orf39, C9orf152, CACFD1, CACYBP, CALCOCO2, CALM3, CAMTA1, CANX, CAPN1, CAPZB, CARD10, CARS1, CASZ1, CAVIN1, CBFA2T2, CBL, CBX6, CCDC124, CCDC159, CCDC71, CCDC90B, CCDC91, CCDC97, CCNH, CCT5, CCT6A, CCT7, CD163, CD19, CD248, CD27, CD34, CD3E, CD68, CD74, CD79B, CDC14B, CDC27, CDC50A, CDCP1, CDH1, CDHR2, CDK2, CDKN1B, CDS1, CDV3, CDX1, CEACAM20, CEACAM6, CEBPB, CEBPG, CEMIP2, CFAP36, CGN, CHD2, CHD4, CHFR, CIAO1, CIC, CIDEC, CIRBP, CKAP4, CLCC1, CLIC4, CLIP1, CLK1, CLMN, CLMP, CLPTM1, CLSTN1, CLTA, CMAS, CMC2, CMTM6, CMTR2, CNKSR3, CNOT1, CNOT6, CNOT7, CNP, CNPPD1, CNPY3, CNTROB, COASY, COBL, COL15A1, COL5A2, COPE, COQ4, COQ8B, CORO1A, CORO1C, CORO7, COX11, COX6C, CPNE5, CPOX, CPPED1, CPSF2, CPSF4, CRB3, CREBL2, CRK, CRTC2, CSDE1, CSF1, CSF1R, CSF2RB, CSK, CSPG4, CSRNP1, CSTF1, CSTF2T, CTDSP1, CTNNA1, CTNND1, CTSD, CTTN, CUEDC2, CUL4A, CUTC, CWC22, CXCR5, CXXC1, CYB561, CYFIP2, CYP2S1, CYTH1, CYYR1, DAB2IP, DAD1, DAPK3, DAZAP1, DAZAP2, DBN1, DBR1, DCAF11, DCAF15, DCAF8, DDIT4, DDOST, DDX17, DDX18, DDX19A, DDX20, DDX23, DDX27, DDX41, DDX56, DDX6, DEAF1, DEFA6, DEGS1, DEK, DENND1C, DENND5B, DGAT1, DGKD, DGKZ, DHCR24, DHRS11, DHRS12, DIABLO, DIAPH1, DIDO1, DLC1, DLG4, DMTF1, DNAAF2, DNAJB1, DNAJB14, DNAJB5, DNAJC13, DNM2, DOCK1, DOCK9, DOK4, DOT1L, DPP4, DPP8, DSP, DTX3, DTYMK, DUS1L, DUSP1, DUSP12, DUSP16, DUSP2, DUSP3, DVL2, DYNC1H1, DYNC1LI2, DYRK1A, EAPP, EBF4, EDC4, EDEM2, EEF1D, EFEMP2, EFHD1, EFHD2, EFL1, EFR3A, EGLN2, EHBP1L1, EHD4, EHMT1, EIF2AK1, EIF3G, EIF4A2, EIF4EBP2, EIF4G1, EIF5A, EIF5B, ELK3, ELL2, ELMO1, ELN, ELOVL5, ELP2, ENTR1, EP400, EPAS1, EPB41, EPB41L4A, EPHB4, ERAL1, ERBB3, ERO1A, ERRFI1, ESAM, ESRP1, ETF1, ETFB, EVL, EXD2, EZR, FA2H, FAAP100, FAM107B, FAM114A2, FAM120A, FAM120AOS, FAM131A, FAM13B, FAM168A, FAM174C, FAM20B, FAM53B, FAM53C, FANCL, FARP1, FASTK, FBXL6, FBXO21, FBXO31, FBXO34, FBXO38, FBXO46, FBXW5, FDFT1, FECH, FEM1B, FEZ2, FGD3, FGD4, FGFR1, FIG4, FKBP15, FKBP1A, FKBP5, FLII, FLOT2, FNBP1, FNBP4, FOSL2, FOXJ3, FRMD8, FSTL1, FTH1, FUCA2, FUS, FYRD1, G3BP1, G6PC3, GAK, GALM, GALNT3, GAPDH, GARS1, GART, GAS2L1, GATA5, GATA6, GATAD2A, GBA2, GBE1, GBF1, GCC1, GDE1, GDI2, GET4, GFER, GFI1, GFUS, GGA3, GGT7, GHITM, GID8, GIMAP1, GIMAP7, GIT2, GLB1, GLCCI1, GLCE, GLE1, GLIPR1, GLO1, GLRX3, GLT8D1, GLYR1, GMCL1, GMEB2, GNAI3, GNE, GNL3, GNPDA1, GNS, GOLGA4, GOLGA7, GOLIM4, GPAT3, GPBP1, GPBP1L1, GPI, GPN1, GPR107, GPR183, GPS2, GRAMD1B, GRINA, GRN, GTF2A1, GTF3C1, GTF3C2, GTF3C5, GUK1, HACD2, HACD3, HACL2, HADH, HADHA, HAPLN3, HBP1, HDAC10, HDGFL2, HECA, HECTD3, HEG1, HERC1, HERC2, HERC4, HEXB, HEXIM1, HGS, HIPK1, HKDC1, HMBOX1, HMG20B, HNF1B, HNF4A, HNRNPA2B1, HNRNPA3, HNRNPD, HNRNPH3, HNRNPK, HNRNPL, HNRNPM, HNRNPUL1, HOOK2, HOXB9, HPS3, HS1BP3, HSP90AA1, HSP90B1, HSPA9, HSPH1, HTT, HYAL2, HYOU1, ICAM3, ID1, ID3, IER5, IFIH1, IFNGR2, IGSF8, IK, IKZF1, IL10RB, IL15RA, IL1R1, IL6ST, ILRUN, IMP4, INAVA, INO80C, INPP4A, INPP5A, INPP5J, INPPL1, INTS13, INTS15, INTS3, IPO4, IPO5, IPO8, IQSEC1, IRAG2, IRF1, IRF2BP1, IRF2BP2, IRF2BPL, IRF3, ISG20, ITGA2, ITGB1, ITGB4, ITPK1, IVNS1ABP, JADE2, JAG2, JAK1, JAK3, JAM3, JDP2, JMJD1C, JMJD4, JRK, KAT2B, KBTBD11, KBTBD2, KCTD11, KCTD12, KCTD3, KCTD7, KDM3B, KDM7A, KHSRP, KIAA0232, KIAA0513, KIAA0930, KIAA1671, KIF13B, KIF1B, KIF21B, KIRREL1, KLC2, KLHL29, KRR1, KRT8, LAD1, LAMA2, LAMB2, LAMB3, LAMTOR4, LANCL1, LAPTM4A, LAPTM5, LARGE1, LARP7, LASP1, LBH, LBR, LCP1, LDB2, LEPROT, LHFPL2, LIMA1, LIN7C, LMF2, LMNB1, LMNB2, LMO2, LOXL1, LPGAT1, LPP, LRCH1, LRCH4, LRRC1, LRRC14, LRRC59, LRRC8A, LRRFIP1, LRSAM1, LSM10, LSM5, LSR, LUC7L, LUC7L2, LUC7L3, LUZP1, LZTR1, LZTS2, MACROD1, MACROH2A1, MAD2L1BP, MAML1, MAN1A1, MAP1S, MAP2K2, MAP2K7, MAP3K11, MAP7D1, MAPK1, MAPK14, MAPK8IP3, MAPKAP1, MAPKAPK3, MAPRE1, MAPRE2, MARCHF9, MARCKS, MAU2, MAX, MBD1, MBD2, MBD3, MBD4, MBTD1, MCAM, MCCC2, MCEE, MCM3, MCM5, MCM7, MCUB, MDH2, MDM4, MDN1, MEAF6, MED10, MED11, MED22, MEF2D, MEPCE, MESD, METTL17, METTL22, MFN2, MGAT4B, MGAT5, MIA3, MIDEAS, MIDN, MIEF1, MINK1, MIS12, MISP, MKI67, MKRN1, MLEC, MLLT1, MLLT6, MLX, MMEL1, MMP14, MOB1A, MOB3A, MOB3B, MON2, MORC2, MOV10, MPC2, MPDU1, MPHOSPH10, MPHOSPH8, MPRIP, MRPL20, MRPL22, MRPL4, MRPL42, MRPL51, MRPS21, MRPS25, MRPS34, MRPS35, MRPS6, MS4A1, MSANTD4, MTA1, MTA2, MTARC2, MTCL2, MTDH, MTMR11, MTMR4, MTRF1, MTRFR, MTURN, MUC13, MUS81, MVB12B, MXD1, MYBBP1A, MYD88, MYH11, MYH14, MYH9, MYL12A, MYL12B, MYLK, MYO1D, MYO5C, MYO9A, MYO9B, MZF1, NAA38, NAA40, NACA, NACC1, NACC2, NAGPA, NAP1L4, NARS1, NAT9, NCAPH2, NCBP2, NCF4, NCOA1, NDFIP1, NDOR1, NDST2, NDUFA8, NDUFAF4, NDUFB4, NDUFB7, NDUFS7, NEDD4L, NEK7, NEK9, NEURL1, NF2, NFATC3, NFATC4, NFE2L1, NFKBIA, NFYC, NHERF1, NHERF4, NHLRC3, NHSL1, NHSL3, NIBAN1, NIPSNAP2, NISCH, NKTR, NLGN2, NME3, NOL11, NOL4L, NOP16, NOP9, NPAS2, NPY, NR2C2, NR4A1, NRP1, NSD1, NSD3, NSMCE1, NT5C2, NTAN1, NUAK2, NUCLEOLIN, NUDT16, NUDT21, NUFIP2, NUP210, NUP214, NUP58, NUP62, NUP93, OARD1, OGA, OGDH, OGFOD3, OPLAH, OS9, OSBPL2, OTUD3, OXNAD1, PACS1, PAFAH1B1, PAK2, PANK4, PARP1, PBXIP1, PCDH1, PCED1A, PCNT, PDCD4, PDIA3, PDIA5, PDLIM1, PDLIM4, PDXK, PDXP, PELI1, PEMT, PEX10, PEX26, PGLS, PHC2, PHETA1, PHF2, PHF20L1, PHLDB1, PI4KA, PIAS4, PIGH, PIK3AP1, PIK3C2A, PIM1, PIM3, PINK1, PIP4K2A, PIP5K1C, PITHD1, PKP2, PLCB3, PLEKHA2, PLEKHG3, PLEKHM2, PLIN3, PLIN4, PLOD3, PLPP5, PLRG1, PLSCR3, PMP22, PMVK, PNISR, PNMA1, PNN, PNRC1, POLDIP2, POLDIP3, POLL, POLR2A, POLR2B, POLR2C, POMT2, POU6F1, PPAN, PPCS, PPIA, PPIG, PPIH, PPM1A, PPM1F, PPP1CC, PPP1R12B, PPP1R16B, PPP1R2, PPP1R9B, PPP2CA, PPP2R2D, PPP2R5C, PPP4R3A, PPTC7, PRDX3, PREP, PREX1, PRIMA1, PRKAR1A, PRKAR2B, PRKCSH, PRKRIP1, PROSER1, PROSER3, PRPF19, PRPF31, PRPF40A, PRPF8, PRRC2C, PRUNE2, PRXL2B, PSMA7, PSMB1, PSMB10, PSMB4, PSMB6, PSMC5, PSMD3, PSMD4, PSMD9, PSME2, PSMF1, PSMG2, PTAR1, PTBP1, PTBP3, PTCD3, PTK2, PTPN23, PTPN7, PTPRA, PTPRF, PUM1, PXN, QARS1, QRICH1, QSOX2, R3HCC1L, RAB11B, RAB11FIP1, RAB11FIP3, RAB3IL1, RAB5C, RAB8A, RABL6, RAC2, RALGDS, RALGPS1, RAP1A, RAP1GDS1, RAPGEF1, RAPGEF2, RAPGEFL1, RARG, RARS1, RASAL3, RAVER1, RAVER2, RBFOX2, RBM25, RBM33, RBM38, RBM39, RBM47, RBM5, RC3H1, RCAN2, RELL2, REPIN1, RETREG3, RFX1, RFXANK, RGMA, RGP1, RGS19, RGS3, RHNO1, RHOA, RHOF, RHOT2, RIN1, RIOK2, RIOK3, RMND5B, RNF123, RNF13, RNF139, RNF181, RNF187, RNF20, RNF220, RNF26, RNF43, RNF7, RPAIN, RPIA, RPL13A, RPL15, RPL5, RPN2, RPS12, RPS17, RPS21, RPS26, RPS6KA1, RPS6KB2, RPTOR, RPUSD4, RRBP1, RREB1, RSRP1, RTF2, RUBCN, S1PR1, SACK1G, SACK1H, SAMD4A, SARM1, SBNO2, SCAF11, SCARF1, SCCPDH, SCFD1, SDC2, SDHA, SEC22A, SEC23IP, SEC24D, SEC61A1, SECISBP2L, SELENOI, SEMA3F, SEMA4B, SEMA6C, SENP3, SENP6, SEPTIN1, SERGEF, SERINC1, SERPING1, SERTAD3, SETD1A, SETD1B, SF1, SF3B1, SFMBT2, SFSWAP, SGK1, SGPL1, SGSM2, SH2B1, SH3BP5L, SH3GLB1, SHARPIN, SIGLEC1, SIPA1L3, SIX5, SLBP, SLC12A2, SLC12A6, SLC12A9, SLC22A23, SLC25A10, SLC25A19, SLC25A22, SLC25A24, SLC25A32, SLC25A36, SLC26A6, SLC27A1, SLC29A2, SLC30A1, SLC35A1, SLC35B2, SLC35E1, SLC35H1, SLC37A4, SLC38A7, SLC39A10, SLC39A13, SLC39A3, SLC39A9, SLC41A1, SLC43A3, SLC48A1, SLC4A2, SLC52A3, SLC66A1, SLC8B1, SLC9A8, SLC9A9, SLCO4A1, SLF2, SLIT2, SMARCA4, SMARCA5, SMARCB1, SMARCC1, SMCR8, SMG1, SMG7, SMPD4, SMTN, SNAPC2, SNAPC4, SND1, SNRNP200, SNRNP70, SNRPA, SNRPA1, SNTB2, SNW1, SNX21, SNX33, SNX5, SNX9, SOCS3, SON, SORBS3, SORL1, SOS1, SP1, SP140, SPATS2L, SPCS3, SPEG, SPIB, SPINT2, SPNS1, SPPL2B, SPRY2, SPSB3, SPTAN1, SQSTM1, SREBF2, SRP54, SRP68, SRPRA, SRRM2, SRRT, SRSF3, SRSF4, SRSF5, SRSF8, SRSF9, SSBP2, SSNA1, SSPN, SSRP1, ST14, STARD7, STAU1, STING1, STK35, STK36, STK38L, STN1, STOM, STRADA, STRN4, STX16, STXBP2, STXBP5, STXBP6, SUCLA2, SUDS3, SUGP2, SUMO3, SUN2, SUPT6H, SURF4, SYDE1, SYNE1, SYNJ1, SZRD1, SZT2, TAB2, TACC1, TAF10, TAF13, TAF4, TAF7, TANC1, TARS1, TASOR, TBC1D10A, TBC1D10B, TBC1D10C, TBC1D5, TBC1D8, TBL1XR1, TCEA3, TCERG1, TCF7, TCIRG1, TEAD3, TECPR2, TEF, TEK, TENT2, TEPSIN, TET3, TEX264, TFDP2, TGFB1I1, THADA, THAP7, THG1L, TIA1, TIE1, TIMELESS, TIMM13, TIMMDC1, TJP1, TJP2, TLCD2, TM9SF3, TMED4, TMED5, TMEM106B, TMEM109, TMEM127, TMEM128, TMEM129, TMEM131, TMEM131L, TMEM140, TMEM168, TMEM170A, TMEM186, TMEM218, TMEM219, TMEM259, TMEM39A, TMEM45B, TMEM60, TMEM9B, TMPO, TMUB2, TNFRSF10B, TNFRSF1B, TNFSF12, TNS2, TNS3, TOB2, TOLLIP, TOMM20, TOMM22, TOMM5, TOP2B, TOR1AIP1, TPCN1, TPM3, TPRG1L, TPT1, TRAF2, TRAF3, TRAF4, TRAF5, TRAK2, TRAPPC11, TRAPPC14, TRAPPC6B, TREH, TRIM28, TRIM33, TRIM44, TRMT10B, TRMT2A, TRMT61A, TRPM7, TRUB2, TSC1, TSKU, TSPAN4, TSPAN8, TSPYL1, TSSC4, TTC14, TTC22, TTC7A, TTYH3, TUBA1B, TUBGCP3, TUFT1, TULP3, TUT7, TXNIP, TXNL1, U2AF2, UBAC2, UBAP1, UBE2I, UBE2Q1, UBE2Z, UBE4A, UBN1, UBP1, UBXN4, UGCG, UIMC1, ULK1, UNC13D, UNK, UQCR11, URGCP, USF1, USH1C, USP19, USP28, USP33, USP8, USPL1, UTP6, VAMP3, VAMP8, VAPA, VCP, VDR, VIL1, VILL, VOPP1, VPS26B, VPS26C, VPS36, VPS39, VPS50, VTI1B, VWA1, WASHC4, WBP11, WDFY1, WDR26, WDR59, WIZ, WNK2, WRNIP1, WSB2, WTAP, WWC1, WWTR1, XPO7, XYLT2, YDJC, YJU2B, YTHDF1, YTHDF3, YWHAH, ZBTB35, ZBTB40, ZBTB48, ZBTB7B, ZC3H11A, ZC3H4, ZC3H7B, ZCCHC3, ZCCHC9, ZDHHC3, ZFAND3, ZFC3H1, ZFP36L2, ZFYVE1, ZGPAT, ZHX2, ZMIZ1, ZMYND8, ZNF106, ZNF224, ZNF24, ZNF248, ZNF263, ZNF318, ZNF326, ZNF335, ZNF362, ZNF395, ZNF444, ZNF507, ZNF652, ZNF700, ZNF721, ZNF740, ZNF784, ZNF865, ZNF875
Column: 41467_2020_20087_MOESM11_ESM.xlsx-Supplementary_Data_8B-MohammadiVg_SNTTRM
Caption: S-LDSC. We determined that the non-coding annotations retained the bulk of the overall signals (**8**)  Supplementary Dataset 8

Paper: PMC7721881 (part 77 of 81)
